Paper: PMC11876696
Source: Rummagene, which extracts columns of genes from supplementary tables. Genes are given as human symbols even where the study used another organism, and not in the table's order.

Column: 41419_2025_Article_7458.nxml-Table_3-Gene
Genes (8): ANKHD1, CYP24A1, DLX4, FGFR2, FOXM1, GHRH, RCC1, TFRC
